Source: Rummagene, which extracts columns of genes from supplementary tables. Genes are given as human symbols even where the study used another organism, and not in the table's order.

Genes (29): BPIFA1 TEC KMT2E HIF1A THRA CCL14 TRIM8 LDB1 GCNT1 REST C4A CCNB2 PLCL2 ADAM15 ARID4A TREM2 GATA3 ENPP2 STING1 CD3E HMGB2 STAT1 IRAK1 OAS2 ITM2A CAV1 TOP2A INHBA RAB29
Column: ajas-19-0745.nxml--Items
Caption: systems and processes. FCs of these genes of interests were retrieved from microarray data (**Table 2**)  List of genes upregulated by GABA related to positive regulation of erythrocyte differentiation and synergistically upregulated by GABA and PIP related to immune system processPositive regulation of erythrocyte differentiationSTAT1HIF1AHMGB2LDB1INHBAImmune system processTRIM8ADAM15TECCAV1PLCL2CD3EGATA3CCNB2ARID4AC4ATMEM173BPIFA1TREM2ENPP2ITM2ARAB29OAS2IRAK1THRATOP2ASLA-DOAKMT2ERESTGCNT1CCL14

Paper: PMC7468175
